Gene lists read by software from the paper's tables and supplementary files (Rummagene). Names were converted to human gene symbols, whatever the organism studied; row order is not kept.

Genes (8): FASTKD4, BCL6, TNFSF14, TP53INP1, PDCD4, TGFB1, DDIT3, FOXO3
Column: v1.xml-Table_1-Transcript

Paper: PMC2854231
